Paper: PMC7154565
Source: Rummagene, which extracts columns of genes from supplementary tables. Genes are given as human symbols even where the study used another organism, and not in the table's order.

Column: medscimonit-26-e921162.nxml--Gene_locus
Caption: HK2, which all act on the pathway of treating cholangiocarcinoma by RA (Figure 4A, **Table 2**)  Common targets between HMM and cholangiocarcinomaPGRPTGS1CHEK1PRSS1CHRM3ESR1PPARGGSK3BF7BCL2CASP3MAPK8CYP1A1SELEALOX5GSTP1AHRNR1I3GSTM1EGFRVEGFACCND1CASP9PLAURB1IL6TP63ELK1CASP8RAF1PRKCAHIF1AERBB2MYCPTGER3BIRC5NOS3HSPB1CCNB1NFE2L2NQO1PARP1CHEK2HSF1CRPRASSF1IRF1ERBB3PON1HK2
Genes (27): ABCB11, AKR1D1, AQP2, BAAT, BCAS1, BCAS2, BCAS4, CEL, DCC, FAM107A, GPBAR1, MRPL58, MYCL, NLRP1, NPC1, PRCC, SART1, SART3, SERPINB3, SERPINB4, SLC10A1, SLC10A2, SLC10A3, SLC10A6, SLC10A7, SLC25A47, SLC49A4

Column: medscimonit-26-e921162.nxml--Gene_symbol
Genes (50): AHR, ALOX5, BCL2, BIRC5, CASP3, CASP8, CASP9, CCNB1, CCND1, CHEK1, CHEK2, CHRM3, CRP, CYP1A1, EGFR, ELK1, ERBB2, ERBB3, ESR1, F7, GSK3B, GSTM1, GSTP1, HIF1A, HK2, HSF1, HSPB1, IL6, IRF1, MAPK8, MYC, NFE2L2, NOS3, NQO1, NR1I3, PARP1, PGR, PLAU, PON1, PPARG, PRKCA, PRSS1, PTGER3, PTGS1, RAF1, RASSF1, RB1, SELE, TP63, VEGFA
